Paper: PMC8111928
Gene lists read by software from the paper's tables and supplementary files (Rummagene). Names were converted to human gene symbols, whatever the organism studied; row order is not kept.

Column: 12885_2021_8260_MOESM2_ESM.docx-0-Negative_correlations
Caption: method (i.e., very low false discovery rate, q = 0; Online Resource 2: Table **S2**)  Additional file 2: Table S2. Results from multiple correlation analysis between serum 25-hydroxyvitamin D and inflammation proteins using the Significance Analysis for Microarrays (SAM) method
Genes (21): S100A8 CXCL13 TNFRSF1A CCL17 IL1RN TNF SELE VCAM1 ANGPT1 PF4 CCL13 SPARC IL17A PPBP CD40 CXCL8 IL4 IL6 CCL5 IL10 SELP

Column: 12885_2021_8260_MOESM2_ESM.docx-0-Positive_correlations
Genes (21): FAS VEGFA LCN2 TNFSF10 IL5 ERBB2 CCL18 CX3CL1 CXCL6 TNFSF11 PECAM1 CD27 NCAM1 TNFRSF1B TNFRSF11B CXCL14 CXCL16 FLT3LG TPO SELL CD40LG
